Paper: PMC9911682
Source: Rummagene, which extracts columns of genes from supplementary tables. Genes are given as human symbols even where the study used another organism, and not in the table's order.

Column: Table_4.xlsx-Signature_matrix_from_scRNA-seq-Unnamed_0
Caption: Click here for additional data file
Genes (2293): VASH1, MT-CO3, KCNG2, STK17B, PLEKHF2, CSF2RB, MAOB, S100A6, CRYM, RAMAC, XCL1, FKBP3, AFF3, ITGA6, ZBED2, KRT81, VPREB3, AFF2, HLA-DMB, HVCN1, MYOF, ARHGAP15, ATP1B3, CXCL17, SLK, SDHB, PA2G4, PTTG1IP, KLRB1, SOX2, SLC12A3, TEX26, CD86, EEF1B2, POLE4, CCDC146, MSRB3, PXK, AEBP1, RHOBTB3, MLF1, PKM, PABPC4, DSE, SAT1, INPP5D, LRP11, TM9SF3, CP, HPGD, SLC15A3, EXPH5, PFDN2, PLCE1, VCAN, TMEM213, PPDPF, SIGLEC6, P2RX5, DLC1, ALKAL1, GSTK1, DDX46, ZNRF1, COPZ1, MAL2, PTMS, TRIP10, CHCHD1, ILF2, SDC4, SDK2, PTX3, CD226, EGFR, RSPH4A, GLTP, COX7C, CAPN13, POU2AF1, EIF3M, CYBB, PITX1, MRPS7, LYPD3, TMPRSS13, PYHIN1, FZD7, BCCIP, CPVL, BAG1, GPRC5A, GLS, TSPAN13, YBX1, FCER1A, ITPR2, LCP1, ARHGAP18, ABLIM1, MZT2B, ADH7, CNN3, DPY30, BLOC1S4, CAMLG, P2RY8, OAZ1, ETFA, CDC20B, CD55, VWA5A, NQO1, TXNRD1, ZC3H12D, ENPP3, TCIM, KRT7, SLAMF8, S100A12, ATOH8, RARRES2, ACSL4, MEIS2, DNAI7, RSL1D1, KLF4, CD300C, AKAP12, SEMA4D, FTH1, SDC2, DPF3, PARP15, RBCK1, SLC26A4, CD8B, DNALI1, SIX1, CD68, DUSP23, NR4A1, EIF2A, HOATZ, EIF3K, ATF3, PTPN7, FCHO2, COPS9, NUDT16, MAPK1, MME, PMPCB, FUBP1, HLA-DOB, DZIP3, FYB1, DUT, RASL12, CD37, ICAM2, SPRR2D, MRPL41, PTGS2, BLVRB, KIT, IFI27, TCF4, STX11, EIF4E2, TTC9, ANKRD28, CFAP53, HTATSF1, FGR, NUDT5, CCDC88A, PPP1R42, ERGIC1, CHI3L2, NCKAP5, RORA, STAT4, ELL2, SAMHD1, ANKRD44, SNRPD3, MRPS34, FMNL3, GALNT6, SLAMF1, SDCBP2, PPL, DOK3, CCDC80, DNAAF3, LGALS3BP, RASGRP1, FSCN1, DHRS9, UBASH3A, CASP8, PDZRN3, TSPAN19, TRAPPC2L, RWDD1, TXK, GATA1, RAB11FIP1, FFAR2, BMP3, MGLL, APOC1, SIGLEC10, OTOA, ACP1, SPRR2F, PDZK1IP1, TRIB1, AKAP9, NET1, SYTL3, DNAJC8, CD8A, STMN1, ALOX15, KYNU, S100A7, TOX, SLAMF7, MUC16, NDUFAF3, MRPL43, CFB, CYC1, TNFRSF13C, NOL7, CHRM3, GNLY, SPMIP6, TMEM230, NUDT21, PHLDA1, SLC8A1, MCEMP1, RDH10, PRPF38B, COX4I1, TLR4, NFKBID, TMPRSS11E, ATP1A1, PTPRZ1, CEP68, CELF2, AHNAK, FCGR2B, CCR5, FAM24B, SNW1, LST1, BHLHE41, GNG7, DNAH3, DOCK10, EIF1, ATP6V1F, CYSLTR1, LTA, ICOS, SRARP, KLF6, ICOSLG, C1orf54, EPHB1, NME1, SDHC, GFI1, CLDN25, VIPR2, FASLG, IL2RG, CFP, TRIM29, FCGBP, CHAF1A, H4C3, C7orf57, CMTM3, MRPL21, CGAS, PJA2, IL17A, SCNN1B, FCHSD2, PPP3CA, RAB32, DAPL1, ETFB, PTPN6, OSM, HMGB1, TFPI2, SLC11A1, LILRB1, BBOF1, ASIC4, AKAP14, NEURL1, ATP5MG, MUC1, SERP2, LDLRAD4, ACOT13, EEF1D, NFIC, TPM2, CALR, CFTR, CDH1, TIMM10, FDX1, GLIPR1, EIF4H, VEGFB, EIF1B, MRFAP1, CCR7, MT-ND1, KLHL23, CIAO2B, DHRS3, CHMP4A, CALM1, WDR26, PAQR5, CFAP300, PLVAP, ARPC3, TREM1, TMSB10, ATP6V1C2, IER5, CORO1A, CCL2, SESN3, TMEM61, DYDC2, NABP1, CDS1, KCNK10, ARHGAP30, CAMK4, LRRC34, ITGA2B, VAMP5, LSM3, CLNS1A, TNFSF10, ARHGAP24, SYK, SLFN12L, LDB2, CD33, SERINC2, HMGN3, ANK3, SUB1, MACC1, UQCRH, ITGAM, CTDNEP1, CD4, TMEM154, CLCNKB, NKTR, KCNH2, TSPAN32, ERN2, MAGOH, IKZF3, UAP1, FRMD4B, SYCP2L, ACTG1, LRRC46, ALCAM, SLC9A2, EGR2, ACY3, EEF1A1, SNF8, TTC24, CFAP52, KCNH1, TMEM233, CCN1, MRPL55, P2RY6, STK4, TXNL4A, PSMG2, ID1, CTNNA1, MPZL2, ALDH2, RARRES1, PLEKHO1, KIF21A, CSTB, CALHM6, FAM81B, AKNA, HADHA, GOLGB1, JUP, IL1B, APOBEC4, MOB3B, SRD5A3, RND3, GAN, KRT86, CHN2, BNC2, MYBL1, NSMCE1, MYO1F, PGD, PTPRB, CEP126, TPRKB, DYNLT5, LNPEP, CD79B, SYT13, RIBC2, HPGDS, ANGPTL1, DAZAP1, MUC2, HLA-E, FAM216B, VSIG2, CAPN2, ISOC2, AKR1B1, MRPS18B, RGS13, ADH5, MFNG, TIPE1, EGLN3, DRC2, SLFN5, HSPA9, THEMIS2, PDE7A, CD3G, TXNDC9, SCIMP, PLXNB2, DEUP1, COX7A2L, STK33, ZFAT, TMC8, TNNI2, GTF2H5, FOXP1, HLA-DQA2, EMB, PRLR, NOP53, CLINT1, PCED1B, PIK3R6, TGM2, ADGRF5, OST4, UBE2V2, GBP1, HLA-DQB2, CAPSL, CSF1, KRT23, ATP8B4, ERN1, NFKBIE, HCAR3, KLRC4, DNAH12, SPINK5, SHISAL2A, RBL2, NT5DC3, HADHB, ADAM28, FAM110B, AKR1C3, AKAP7, MRPL20, DPP4, GPR82, FBXO32, SH3BGRL3, AXL, DGAT2, CTSH, CSPG5, FHL2, H2AJ, EGR1, MT-ATP6, CYB561A3, MCUR1, ATP5MC2, NFIA, FBP1, MAMLD1, PDLIM5, DIAPH2, IFT38, DHCR24, NEK8, HSBP1, SLC43A3, LGALS1, C1orf115, MGST1, MPG, EAPP, FCN1, NOS2, PHF11, THEMIS, PALLD, DNAJC21, PSMC5, LSM7, CCDC74B, CLEC4A, PRR29, PI3, ARHGEF6, IFITM2, IRAG2, MRPS15, FYTTD1, TMEM38A, SMIM19, FCGR1A, NCF4, CD300A, PLXDC2, CENPW, MFF, MALL, PIK3AP1, PUF60, JAKMIP2, LAX1, ANK2, TNFRSF10C, BNIP3L, IRF4, MS4A4A, IL10RA, KLRC1, DNAAF4, ST14, KLF5, SPINT2, TNFSF13B, PRSS8, FAU, SPAG6, CD2, CNR2, CD96, TNFRSF13B, BASP1, PIN4, FXYD3, CEP85L, ITGB2, CCDC91, CCDC50, CXCR2, KLRC3, MCTS1, MAL, TMPRSS2, LILRA4, PHLDA2, FAM229B, NAA10, PLEK, MYCBP2, SCGB1A1, CCDC181, NAA20, SDS, GRINA, SPA17, RIMS1, WAS, RNF145, ZCRB1, RRAD, PFDN5, ATP2B4, LY96, TINAGL1, MBOAT7, GZMA, DSP, FPR3, IL2RB, PALD1, SMU1, TMEM231, FXYD5, SNX22, CDC42EP5, LY9, UQCRB, STX7, PDGFB, MRLN, CCR2, SLC43A2, TAF15, ARF5, PIK3CG, MSN, IRAK3, SLA2, ZBBX, IGF1, JADE1, METTL9, PURB, CD180, TSPAN6, NHERF2, BRI3, WASL, MMP25, ZFP36L1, LIMD2, LMO4, DCK, TNFSF14, NREP, TIMM13, DENND5B, PSMB10, N4BP2L2, AP1S2, LAPTM5, JUNB, GZMB, ANXA2R, HCK, SPRR1B, THBD, CLEC3B, GNGT1, LRRC10B, OSTC, WDR54, CEBPB, DENND10, SPOCK2, CCPG1, TOMM22, TNF, CD244, ANXA2, EMID1, TPM3, HDLBP, CD53, LYZ, RSRC1, FAM153A, LAT, SYT11, SELPLG, PHAX, IDH1, ALOX5AP, CYRIA, EMP1, ADAM12, AIF1, DPPA4, SMIM30, RASSF2, EPPIN, ACSL1, ZFP36, TNFAIP8, ST6GALNAC1, PDE11A, SLC25A37, PSMD8, MKKS, SFMBT2, AIMP1, SMIM24, SCT, SH2B3, NIBAN1, FUCA1, CCND2, EFHC1, SKAP2, PTPN22, TMEM147, TMEM190, FCMR, DAW1, CLIC3, WBP11, KIF9, LUC7L3, CTSD, FCAR, DUSP10, SMIM22, SERPINB1, KRT4, DDX18, ETS1, RAMP2, ATP6V0A2, NPHP1, FAM204A, CD28, CEACAM5, SERPINF1, GRHPR, INKA1, TCF7, SERPINB6, CEP57, KBTBD8, HAMP, FNBP1, FOXJ1, LAMA4, CD52, LAG3, LYL1, DAB2, GRAP, MMP9, PERP, JUND, FOLR1, SLC44A1, SPAG17, PSMD7, LRRC73, S100A14, NLRP3, TMPRSS4, MRPL40, GNE, SLAMF6, DRD4, TMBIM1, UTS2, ENAM, ALDH1A3, SIRPG, PRSS27, SLC38A2, LAPTM4A, PLAT, KMT2A, ANKRD36C, GPR18, SMPD3, CHCHD2, MRPL13, SPEF2, CC2D2A, PLXNC1, FTL, PTPN18, IFT57, MALT1, HS3ST1, ARHGEF40, RBM3, TMEM273, CD40, S100P, PPP1R12B, CBR1, GDPD3, RBBP7, TBC1D10C, CLU, ACYP2, RIBC1, PCMT1, CXCR5, SPOCK1, MORN2, TFF1, PLAC8, PLAUR, GDF15, TM4SF1, LILRA3, ITM2A, CKB, RAC2, HLA-DMA, RETN, TSHZ2, CFAP73, GIMAP5, CFAP263, SNRPD2, PSMB7, POR, IGFBP7, SLC12A2, TSLIG1, TTC1, PPIL6, SEPTIN6, CSRNP1, MSR1, ASB5, CD93, SVOPL, SND1, ELAVL1, GOLGA4, PHPT1, FOXI2, RNH1, PDLIM1, SMIM15, SQSTM1, CIMIP1, EZR, SF3A3, CDK15, AOAH, SOD2, LLPH, TNFRSF1B, FCRLA, ITPA, MUC20, EPCAM, IRF2, DRC1, ITGB1, EMILIN2, CSTA, C11orf16, CALML3, SCN3A, NMRAL1, POU2F2, LTC4S, PDE3A, TMEM176B, ITGAX, DCXR, PTGS1, ARPC1B, RUBCN, PHACTR1, CUTA, MYO6, IL17RB, GIMAP4, PPP2R5C, HOXB2, PIH1D2, TGFB1I1, TMEM106B, SCN9A, APOL1, SLA, ARL6IP5, HBEGF, PLIN3, CSF2RA, IRF7, CXCL6, N4BP2L1, CR2, IL3RA, BCL11A, CD19, LILRB4, NDUFA13, SERPINA1, ANLN, COA6, GNG11, H2AZ2, CCL3, MMP19, DMKN, IVNS1ABP, IK, PEA15, NDUFS4, DOK2, UXT, HLA-DQB1, SLC7A7, DMRT2, DTHD1, PROK2, CIRBP, CIB1, MCOLN2, PRSS22, CYB5A, KLRD1, HHEX, KCNMB1, CFAP126, COL13A1, CDKN1A, CST7, CMYA5, PTMA, MNDA, G3BP2, PIK3R1, OXA1L, AARD, PROC, BTG1, MT-CO2, DNAI4, PDCD5, LMNA, ALDH3A2, H3-3A, TCEAL8, DST, FUS, APBB1IP, PDE4B, VIM, KRT6A, BLK, CFAP44, MRPL22, TRAF5, CPA3, JUN, SCAMP5, FCER1G, PSCA, NCOR1, VWF, FPR2, FCER2, FUT2, RGS16, TXN, CLXN, RCSD1, KLF3, ANKRD12, CD207, IKZF1, ATP8B2, USP53, CDA, CD1E, ECRG4, NRP1, ALDH3A1, IFI30, STK17A, GPX4, LIF, APOE, MESP1, S100A13, HCST, CYYR1, SLPI, EREG, CCDC81, PTPRF, STARD10, CLEC2D, CD3E, PLAAT4, CFAP95, XCL2, SORD, SAMD15, C11orf97, SLC5A8, DUSP5, ID2, WDR82, SKAP1, FGL2, SEPTIN1, ANP32A, PILRA, MRPL51, SLC32A1, BZW1, BPIFB1, ZNF428, PDE9A, CD72, PSAP, TMEM14B, DRC9, CDK5R1, FCRL3, CFAP91, TCL1A, CSF3R, DACH1, KRT13, GK5, NACA, C1QA, LAMP5, SERPINB4, CIMAP3, ANAPC15, PLEKHH1, CABCOCO1, HES1, LPXN, MTLN, DEFB4A, KLF2, CTNND1, RBP1, PRF1, NAXE, SPRR1A, SNAP29, POSTN, NAMPT, CEP170, ABI3, MPC1, GSTA2, F3, IFT22, FERMT3, CYP2A13, SNTN, SNX17, AREG, PTCRA, TCN1, PARD6B, FCRL4, TSPAN33, CD83, SLIRP, GLT1D1, ZKSCAN1, GPM6B, CCT7, PTPRC, TMSB4X, CFAP144, GPR183, CD247, MYO1B, RGS18, SH2D1A, PDCL3, KIAA1217, DBN1, RASAL3, ANXA1, PNN, ITGB8, DYNLRB2, AIM2, ITM2C, URI1, SNX5, OAS1, ITK, SLC24A3, SLC25A5, UPK1B, A2M, TCEAL4, JAML, CDHR5, ADCY5, EPB41L3, POLR2J, SIT1, PPP1R14B, SYNRG, SLC45A3, CTSZ, FABP5, ADAMDEC1, LTAP1, KRR1, TSC22D1, PKIB, TRPV2, GTF3A, TNFAIP6, NCALD, TPSAB1, RTCB, SYNE1, ENKUR, PLEKHA5, UBXN10, ARL4C, GZMH, TFAM, CXCR1, SERPINB2, SLC15A2, B3GALT2, HEPACAM2, TUBA1A, NIBAN2, GCSAML, FCRL2, PDE4A, CST3, EPS8, GZMM, AGR2, CXCL13, S100B, TUSC2, ADCY7, BICDL2, ITGB7, GOLM1, RASD1, STMND1, CEACAM6, EIF3F, GIMAP1, LAT2, CD48, CAPG, GK, KRT1, GPR171, CREB5, WIPF1, GAB3, CEACAM3, UBE2B, MICOS13, TMEM156, MS4A7, PPIA, THRSP, OLR1, PACRG, S100A11, GET3, IGFBP2, RASGRP4, WNT11, TLR6, PNP, LAMB3, ENPP2, SIRPB1, LMO3, FCGR2A, C6orf118, TEKT2, PROCR, MYO1G, ANKRD36, SFN, GPX2, RSPH1, ATP6V0A4, DUOXA2, EML4, ASIP, VASH2, SNRPF, SCEL, NFIL3, CLEC7A, PXDN, PARVB, TNFRSF17, NONO, MYO7A, VTI1B, CCDC12, FADS2, LRRC4B, JCHAIN, FYB2, ATP5F1E, CYP46A1, LEF1, RCAN2, TFF3, FCGR3B, BPIFA1, THOC7, SLC6A14, MARCO, CD163, MRPS33, GPRIN3, COXFA4, BANK1, TMEM171, HSP90AB1, BEST3, MPP1, MORN5, MCF2L, MYBL2, BUB3, MS4A1, CXCR6, ADGRG3, SYNE3, SAMSN1, MITF, FHL3, SRGN, CCL5, WNT10A, PLXNA4, A4GALT, SLC12A7, CYSRT1, LRRK2, DERL3, BSND, ARGLU1, SPEF1, NFAM1, PLA2G7, SPATA18, MAF, ACAP1, ARMH1, CFAP251, CD84, PAG1, CD160, SPATA17, ANKRD66, LONRF2, ZNF706, RFC1, SYNE2, RASGEF1B, EFHC2, A1BG, CDC42BPA, TSPAN8, EHF, YWHAE, NRARP, PAXX, PLK2, APOD, DPY19L2, SCUBE2, NUTF2, CXCR3, COMMD4, MNS1, MZB1, LAMB2, SCGB2A1, SLC20A1, TMA7, ZAP70, DSTN, FANK1, RBM22, FIS1, CCDC78, CCT2, FOXI1, TACSTD2, CFAP210, ATRAID, TRAF3IP3, ODF2L, NASP, HRH2, ITGA2, TPPP3, SEPTIN7, SEMA7A, MRPS31, AMACR, CCDC170, DDX24, PTPN3, CCDC74A, S100A8, CCDC183, POLR2G, TCEA3, DOCK11, DNAH5, HYDIN, IFT25, CTNNBL1, DYNC2I1, GSN, ATP6V1A, ENY2, ICAM1, CCL4, PLD4, TMIGD2, MUC4, CFAP221, BTK, CFAP43, VDR, CALCOCO2, ADRM1, TENT5A, SDCBP, IGSF6, RHEX, CCR1, SCN2A, MYH14, TOMM7, PBX1, MAP3K19, CHST9, TIMP1, SLC14A1, EGR3, CYP2F1, SPRR2A, OTUD1, BRCA2, MICAL3, TXNL1, RGS10, ZRANB2, H3-3B, SPHK1, ABHD15, RACK1, TSPAN1, PTPRCAP, PTN, RGCC, BMP2K, SNX10, DNAI3, ADCYAP1, KIF5B, LTBP2, ATP5MC1, VNN2, DYNLT4, ZMIZ1, ATM, CMKLR1, STAMBPL1, UBA52, CFAP70, PDCD4, CD14, ITGAL, LSM5, RHOH, PIERCE1, AZGP1, NRROS, DUSP2, NDUFS7, CRTAM, HSD17B10, PRKACB, LMO7, MYL6, ITGAE, NCF1, CLDN7, PDE1C, BLNK, CDC20, C3AR1, FCRL6, ARHGAP31, WDFY4, VCAM1, IL4I1, CD22, CCND1, MAT2B, KRT8, PRKDC, MS4A6A, RAB34, CEL, ERICH3, GPR132, SUGT1, EFHB, COXFA4L3, RASSF6, PHB2, SULF2, TFEC, PTPN21, PDE3B, KLF12, SNRPC, SAA4, SPAG16, PELI1, MAML1, SH2D3C, GTF3C6, NIBAN3, DYNLT2B, UBE2M, S100A16, MBNL1, ENC1, TIGIT, DYNLT1, LYPD2, CFAP90, SOCS3, PNRC1, IDO1, PRKCH, SPNS2, MIER1, CAPS, KRT78, UPP1, LEPROTL1, HES6, RSPH9, FILIP1L, LILRB2, KLHL6, NDUFAF2, B9D1, SCG2, ITM2B, LFNG, SMIM10, C12orf75, RASGRP3, TBXAS1, CFL1, ORMDL1, PPP1R16B, C1QC, CTTN, NUDC, LPCAT2, MMP10, MX2, CXCL2, IGFBP3, FAM3D, KLRG1, TAF9, MUC12, NDRG2, SFTPB, GCLC, CFAP299, IMP4, VMO1, C5AR1, AGR3, PHF6, DRC12, ARPC5, AKR1A1, ITPRID2, UBTF, TESPA1, ABCB1, DRC10, COX7A1, GALNT5, S100A9, SHTN1, NDUFA6, CLTB, MACF1, FHAD1, PLSCR1, EMP3, HDC, ZG16B, APOBEC3A, BTG2, PREX1, BCL11B, INSYN2A, MGAT4A, DPYSL2, ATP1B1, SPIB, SMIM5, MUC5AC, CYP3A4, CD300E, PTPRS, ADGRG5, BANF1, EFCAB10, FAM107A, RBM23, ARPC2, RETREG1, ITGA1, LIPH, ARHGAP25, PLA2G2C, CIBAR2, RUVBL1, CYTIP, MCL1, MDK, TRAT1, CIMAP1B, SPRR3, IL1RN, FCRL5, NCR3, DGKI, PFKFB3, CFAP45, PFN1, FMO2, GYPC, ZNF385A, CETN2, SNTB1, WLS, BCL2A1, ADGRE2, PIGR, SLC2A3, TLR10, UPF3A, IRF8, CD59, NDUFB9, ARHGAP5, TLR7, GPI, HEBP2, APP, ARL3, LAGE3, LRRIQ1, PTPN2, PLK3, TNFRSF4, HLA-DRB5, JAK3, SUN2, PRSS23, MRPL9, TMT1A, ECM1, PSMC2, OPN3, SLC7A5, HNRNPA1, PSENEN, TUBA1B, MCFD2, KCTD12, AKR1C1, DRC8, CTSW, NUDT3, APLP2, GAPT, MDH1, LTB, KLK10, DDT, CSNK1D, GABRB2, SLC31A1, ABCF1, SMCHD1, FCGR3A, PRPF6, CES1, CD101, TREM2, ERLN, SAMD3, STAG2, PARL, CLDN1, PRKCQ, ELMO1, IQUB, CFAP184, ORAI2, NEDD4L, IL1A, ARPP19, ATP5IF1, ADGRF1, ARHGEF1, PIK3R3, CDH22, SLC26A2, MS4A2, KIAA1143, PLEKHS1, SIRPA, CLDN3, PPARGC1A, CAVIN1, GPR34, EFHD1, HLA-DPA1, ELAPOR1, MX1, NOTCH4, ASS1, ENSA, ELF3, RBPJ, SELENOS, UBXN1, IDH2, CD44, FADS1, IMPA2, KCNK17, B4GALT5, YBX3, EIF3J, HSPB8, IFNG, ACTB, FGF9, NRIP3, CYTH4, CIMIP2B, ESRRG, GGCT, CD99, HLA-DQA1, MSLN, CCL3L1, TESC, COMMD6, GSTA1, TBCB, CXCR4, LCN2, CLCA4, HLA-DRB1, LRRC8C, SF3B5, SRSF11, CFH, LMNB1, M6PR, OMG, CPLX1, SREK1IP1, HAVCR2, NSA2, STAC2, P4HB, VDAC1, TOX2, ABCA13, SLC16A10, FCRL1, CHST12, MEFV, KRT19, GIMAP7, RGS1, PTGER4, MRPL47, RNF152, PPP1R14A, UFC1, TTN, TC2N, TYROBP, PLP2, EVL, IL7R, TMC5, LCP2, MARCHF1, CLEC17A, IGFBP5, AKR1C2, RTF1, ALOX5, COL19A1, LILRA5, ABRACL, CLEC10A, FOXA1, BCL2, TPT1, CD5, CCN2, ADARB1, SERPINB3, STIM2, CR1, LGALS2, COA8, RTF2, PROM1, ESPN, RENBP, RNF149, NMUR1, NTRK1, HOPX, PDXK, NECTIN4, CHST3, PPA1, CFAP298, COTL1, PDIA3, CADPS, TIMM8B, AMHR2, SSB, MFSD6L, TASL, NDUFS8, NR2F6, UQCRC2, SPARC, MPEG1, ZNF331, TMPRSS11D, GPR35, C6orf132, GIMAP6, DNAJA4, CMTM2, ATP6V1B1, SH2D2A, CCR6, IL16, PNISR, S100A2, OSCP1, CLEC4E, MPHOSPH8, CD27, MAOA, MEF2C, DNAH9, BCAS1, NFIB, SELENOW, CD79A, MRPS12, E2F7, SIX3, MSMB, TGFBI, SLC35F3, LCK, SLC18A2, SCNN1G, MGST2, S100A10, RAN, NUBP1, RAB36, P2RY10, CAST, ENTPD1, MYL12A, CLEC5A, PTGDS, ARHGAP45, ZC3H15, STUB1, CD69, IL32, RRBP1, SAA2, AQP5, EPAS1, TFCP2L1, SAT2, HSPA6, SPI1, NME8, MRTFB, SGK1, MRPL4, FGD2, GPSM3, HSPB1, SMIM14, CTTNBP2, LARP7, MT1X, CD38, SOCS1, NIFK, C19orf53, ITGA5, DNAH6, SPRR2E, ARNT2, CLCNKA, NME5, PER2, PRRC2C, PTPRE, VAMP8, AASDHPPT, METAP2, MPV17L, ENG, COA4, SYTL2, TSN, USP14, C1orf122, PCBD1, GATA2, LYNX1, C3, NCKAP1L, CFAP97, ARPP21, CST6, PKIG, ARHGDIB, DUSP1, CCDC68, RGS2, CTSB, MRPL28, SDC1, PRDX5, JAM3, INPP4A, ALPL, ERBB2, RERG, GAS6, FAM114A1, NDUFA8, MAMDC2, FAM43A, KRT24, PTGES, CD109, CTSG, DSG2, NTS, PLPP2, MMP23B, PPHLN1, BOLA3, CCDC190, ASCL3, PTPN1, MGST3, EMP2, HSP90AA1, AAK1, RFX3, MECOM, MAP9, STOML3, RB1, LHFPL7, REPIN1, PRKCB, GFRA3, RALGPS2, CCDC39, TGFB1, KCNMA1, TUBB, SRSF7, SOCS2, CREB3L1, EPHX1, LRRC8A, ASB2, OAT, PARP14, ANXA6, ATP8A1, IGF2BP3, DRAM2, GAPDH, RNF125, IFI35, GIMAP2, C19orf33, SMIM26, NR4A3, PLIN2, PRDX3, CDKN2B, DNASE1L3, ERBB3, GLUL, UQCRFS1, MAP6, TEKT1, ITIH5, RAB8A, TPSD1, WFDC2, SWAP70, KDELR1, LITAF, MAP3K20, MATK, KCNE3, LY86, MUC21, LY6D, H1-2, UGCG, WARS1, AQP9, PCSK7, GSTP1, MXD1, RUBCNL, TAMALIN, CCDC71L, CAMTA1, TNIK, SLC12A8, CD3D, SMARCE1, CCDC17, ADA2, CLNK, CD7, FAM227A, ZNF683, SMIM20, LRRC23, KLRC2, DRC3, DGUOK, FKBP11, ZFP36L2, TRAF1, TMEM176A, TIPRL, MT-CYB, TTC29, PHB1, COL21A1, SLC15A4, GPR68, LIMA1, PPA2, EIF3H, POLR2I, SUPT16H, COMMD1, HOXB3, PRDX1, P2RY13, S100A4, PACSIN1, FLNA, PROS1, SASH3, SLC2A6, CSPP1, DNAJC7, TUSC3, DYNLRB1, MAB21L3, ARMC3, SPINT1, GMFG, NAP1L1, PIK3R5, PGP, KRT5, EEF2, TRPM2, PTPN4, SPN, REST, CTLA4, PAX5, INHBA, SGPP1, BTF3, PTGDR, RASGRP2, PPIF, SOSTDC1, KDM6B, ROPN1L, SRP14, HSPH1, FMO3, NFAT5, LAIR1, ITGA4, IGBP1, CCDC25, CLEC4C, NECTIN2, DNAH7, SLC25A6, KRT80, PFDN1, MT1E, EIF3E, METTL26, NMU, PHEX, HERPUD1, HCAR2, CGNL1, NCF2, SCNN1A, TRIM16, AK7, BACH2, IL33R, DNAAF6, SUCLG1, ACTR3B, TMEM165, ALDH1A1, SLC44A4, ATP10B, CRIP1, CALM2, NPC2, DDX4, IFT54, DUOX2, GIPC1, FOS, CD1C, AKR1B10, SELL, PROX1, FMNL1, DNAAF1, FKBP5, STATH, TAGAP, IER2, IL27RA, CCL4L2, CFAP276, CYP4B1, WDR38, FAM174C, POLE3, NAA38, ZEB2, LGALS3, NEK2, SNAI1, IL1R2, RET, SPAG1, CDC14A, SAXO2, SPAG7, CDHR3, C1QB, METRNL, CD63, SEMA6B, GPX1, ODAD2, GLOD4, CUX2, CLDN4, FXR1, LILRB3, G0S2, SCML4, RELT, NKG7, EIF1AX, DNAL1, CCDC141, PMP22, FER1L6, MED10, AKAP5, SELENBP1, TERF2IP, SAA1, DOCK2, NFATC2, LMAN1, MTSS1, ARHGAP9, PTRHD1, HMGA1, NAV3, MARCHF10, CLMN, TBC1D4, KLF13, NPM1, FAM131C, ARL5A, EPHA2, EPB41L2, TIMP3, PTGER3, CHCHD10, TMEM126B, POLD4, PPCS, RANBP1, ANKUB1, IGLL5, XBP1, PFDN6, CTSS, RUNX3, CIMIP6, TUBB4B, THBS1, CATSPER1, HLA-DRA, EVI2B, PABPC1, FPR1, BACE2, GPR65, CD6, P2RY14, SPACA9, ADAM19, TSPAN3, EPS8L1, DNAH11, STAP1, KCNA3, LBH, AQP3, NDUFA12, OXNAD1, ARID3A, TPD52L1, POLR1D, COX20, TDRP, CWC15, TTLL7, RASSF4, CBFA2T3, LDLRAD1, RIPOR2, PLEKHF1, CLGN, GCA, SOX4, SHD, FYN, RAB25, CNRIP1, POLR2F, CSGALNACT2, PSMD4, ANXA11, SORL1, HS3ST3B1, LYN, P2RX1, ERLEC1, TAL1, SIGLEC8, PNOC, NICOL1, GRAP2, ADAP2, PLCG2, C20orf96, ZMYND10, CXCL8, GABRP, FAM13C, NT5C3A, CSF1R, C1orf162, BCAT1, PTPN13, ATP6V0D2, GPR84, MAP1A, C22orf15, NUCB2, SERPINB9, DYNLL1, RNASE6, ADIRF, CD9, CTXN1, CD36, PHACTR3, MRPL34, ASRGL1, KRT18, CPNE5, STAB1, NEK10, RAB30, HLA-DPB1, QPCT, GFPT1, ATG5, H1-0, UBAC1, SP140, UQCC2, CD74, CPA4, CHL1, LIMS1, FUT7, DPP7, PWP1, EBF1, ACP5, NCCRP1, SSNA1, NAP1L4, APPL1, NDUFAF8, ARL8B, PCM1, CA12, SCGB3A1, CDK2AP2, PMEPA1, NDUFB5, LY6E

Column: DataSheet_1.doc-2-Gene
Caption: phosphate-buffered saline (PBS) and stored at −80°C. Details on subject characteristics are included in **Supplementary File 1**  Click here for additional data file
Genes (6): CST2, CST1, CST4, POSTN, NTRK2, GAPDH

Column: Table_7.xlsx-Enrichment_analysis_of_TFs-TF
Caption: Click here for additional data file
Genes (256): EGR2, BMAL1, ZNF681, STAT3, SPATS2, SOX9, MAZ, ETV2, SOX2, PRDM14, ZNF18, TBX2, IRF3, ZNF607, OSR1, TFCP2, POU5F1, ZNF248, POU3F1, ZBTB1, ZFP3, ZNF846, NFATC1, HMGA1, SOX15, ZNF729, DLX2, PITX1, EGR1, ELF5, ZNF264, THAP1, FOXI1, E4F1, ODC1, CXXC1, HOXB8, TEF, ZSCAN1, ZNF8, HSF2, SOX13, TBX1, ZNF675, IKZF3, EPAS1, ZFY, HES1, KLF3, ZBTB38, ZNF501, ZBTB26, SSX2, ZBTB11, GRHL1, ZNF655, SP1, SNRNP70, BRCA1, ETS2, TBX21, GABPA, MAFA, MAFF, ZNF274, CTCF, INSM1, TFE3, FOXL1, TBX15, FOXP1, ZNF780B, FOXJ2, HES2, TBXT, AHR, SIN3A, ZBTB14, ZNF821, TBP, PPARA, HOXA4, ZNF33B, H2AC21, HES7, ZNF704, ZNF267, ATF1, BHLHA15, ZNF384, ZNF282, SRF, CDX2, ZNF208, YY1, ZNF3, BARHL1, POU2F1, FOXG1, EVX1, HOXB13, ZNF711, SMAD1, PAX4, NR1D2, SOX18, GCM2, MBTPS2, RBBP5, HES5, ZNF549, TBX3, ZNF34, ATF6, EGR3, SOX3, ESRP1, ZBED1, HIF1A, NFATC4, OVOL2, HCFC1, ZNF467, ZFP90, ETS1, BATF, SETDB1, ZNF670, LSM6, ZNF579, ZNF530, FOXO4, YY2, ZNF75A, ZNF394, ZNF573, NR2F1, ZSCAN20, BACH1, NKX6-1, ZNF195, LHX9, ATF5, RORC, BARHL2, IRX1, PRDM5, SUZ12, CREM, FOXC2, DDX4, ZEB1, SOX21, EZH2, ZNF782, EP300, ATF3, ELK4, HEY2, GZF1, ALX1, ISL1, ESRRA, ZNF611, POLR2A, KDM4A, MAX, POU3F2, ELF1, IRX3, OSR2, ZFHX3, GCM1, IRX5, ZNF684, FOXC1, NFATC3, E2F2, ZSCAN2, TRIM28, TCF7L1, ZSCAN10, IRX6, MYC, ZNF736, IRX2, ZNF260, CLK1, CHD1, ENO1, HHAT, MYB, ZNF286A, XBP1, SRY, STAT4, SPI1, ZNF652, ZNF777, PAX3, ZNF726, PRDM1, SIX1, HINFP, TCFL5, ZNF232, FOXN1, IRX4, E2F6, CUX2, CUX1, ZNF449, ZNF133, ZNF337, TBX6, TBPL2, CREB1, ZNF135, CEBPG, PEG3, ZNF548, WT1, ERF, ZNF84, SMAD5, E2F1, ZSCAN4, SOX30, ZNF554, ZNF48, CLOCK, NR2E1, USF2, ZNF721, PRDM4, STAT1, H2BC15, ZNF629, TGIF1, RAD21, VDR, BCL3, FOXO6, HESX1, MYF5, GMEB2, CCDC169-SOHLH2, ZNF547, ZNF571, CBX3, KLF5, PAX5, ARNT, HEY1, FOXL2, HDAC2

Column: Table_7.xlsx-Enrichment_analysis_of_TFs-Hub_gene
Caption: Click here for additional data file
Genes (5): CST4, POSTN, CST1, NTRK2, CST2
